Paper: PMC9581425
Source: Rummagene, which extracts columns of genes from supplementary tables. Genes are given as human symbols even where the study used another organism, and not in the table's order.

Column: pcbi.1010611.s002.xlsx-Pathogenic-Isotype
Caption: dominant tubulin missense mutations as possible, using online databases [38,39] and extensive literature searching (**S1 Table**)  List of tubulin mutations.Full description of all pathogenic mutations compiled in this study (including phenotypes and references) as well as a list of all gnomAD mutations used.(XLSX)  Click here for additional data file
Genes (12): TUBB1, TUBA1A, TUBB8, TUBB2A, TUBB3, TUBA3E, TUBB4B, TUBA4A, TUBG1, TUBB2B, TUBB4A, TUBB

Column: pcbi.1010611.s002.xlsx-gnomAD-Iso
Genes (13): TUBB4A, TUBB1, TUBB8, TUBB3, TUBB, TUBB2B, TUBA1B, TUBB2A, TUBB4B, TUBA4A, TUBG1, TUBA3E, TUBA1A

Column: pcbi.1010611.s004.csv--Isotype
Caption: complete set of predictions for every tubulin mutation from all VEPs is provided in **S3 Table**  Variant effect predictions.Complete set of raw predictions obtained from all the variant effect predictors used in this study for every tubulin mutation.(CSV)  Click here for additional data file
Genes (11): TUBB, TUBG1, TUBB4B, TUBB2A, TUBA4A, TUBB8, TUBB4A, TUBB2B, TUBB3, TUBA1A, TUBB1

Column: pcbi.1010611.s008.csv--isotype
Caption: same manner as previously described [37]. All FoldX predicted ΔΔG values are provided in **S7 Table**  Predicted effects on protein stability for tubulin mutations.All ΔΔG values predicted using FoldX using both the structure of the monomeric subunit (ddG_fold) and the full biological assembly (ddG_full).(CSV)  Click here for additional data file
Genes (17): TUBA1A, TUBA1B, TUBB8, TUBA8, TUBB3, TUBB2A, TUBG2, TUBB6, TUBB1, TUBB4A, TUBA3E, TUBG1, TUBB, TUBA3D, TUBB2B, TUBB4B, TUBA1C
